Paper: PMC10040634
Source: Rummagene, which extracts columns of genes from supplementary tables. Genes are given as human symbols even where the study used another organism, and not in the table's order.

Column: JCB_202209062_TableS2.xlsx-Supp_Table2_Transport_factors-Unnamed_1
Caption: significant fraction is associated with the NE as peripheral chromatin. See Fig. S4 and **Tables S2**  lists the proteins and their abundance in Fig. S4 A  Click here for additional data file
Genes (21): KPNB1 XPO7 IPO5 NXF1 IPO13 IPO9 TNPO1 TNPO3 IPO4 IPO8 XPO5 XPO1 KPNA2 XPO4 NXF2 CSE1L KPNA6 IPO7 XPOT IPO11 XPO6
